Gene lists read by software from the paper's tables and supplementary files (Rummagene). Names were converted to human gene symbols, whatever the organism studied; row order is not kept.

Genes (9): FOXP3, GZMB, IFNG, IL2, IL2RA, LAG3, PDCD1, STAT3, TNF
Column: mmc1.pdf-4-Unnamed_0; mmc2.pdf-12-Unnamed_0

Paper: PMC12433514
